Paper: PMC12508009
Source: Rummagene, which extracts columns of genes from supplementary tables. Genes are given as human symbols even where the study used another organism, and not in the table's order.

Column: 787_2025_Article_2709.nxml-Table_2-Unnamed_0
Genes (7): CRP, IL10, IL17A, IL1B, IL2, IL4, IL6
